Paper: PMC10909375
Source: Rummagene, which extracts columns of genes from supplementary tables. Genes are given as human symbols even where the study used another organism, and not in the table's order.

Column: copd-19-589.nxml-Table_3-ID
Genes (30): CCN2, KIT, ITGAE, HDC, SLAMF7, CD96, IL33, ITGA10, SLAMF1, PRDM1, AMPD1, MS4A2, GMPR, EPC1, PRELP, WIPI1, CHAD, HPGDS, FCER1A, VCAM1, CD2, CD3D, GPX3, COMP, CCL19, IL33R, FKBP5, CPA3, COL6A5, IL2RG

Column: copd-19-589.nxml-Table_4-ID
Genes (18): TSC22D3, IL33, GALNT15, APOD, MS4A2, TIMP4, CD96, SLAMF7, SLAMF1, DIO2, PRELP, TFCP2L1, PER1, DCLK1, GPX3, NMI, TMT1A, FAM107A
